Paper: PMC7044153
Source: Rummagene, which extracts columns of genes from supplementary tables. Genes are given as human symbols even where the study used another organism, and not in the table's order.

Column: Table_2.XLSX-Sheet1-Gene
Caption: involved in IAV infection (Lai et al., 2019). As shown in Figure 1A and **Supplementary Table S2**  lncRNAs Differentially Expressed in Patients with IAV Infection  Click here for additional data file
Genes (249): NRDC, MIDN, PIP4P1, ELL2, ATXN7L1, TLK2, NCOA7, S100A2, FOXO3, WDR4, RAB40C, GMEB2, PCNP, TANK, NFATC3, CACYBP, APEX2, KIAA0513, ISL2, GCA, CSGALNACT2, GNPDA1, RLF, PIN1, NKRF, PPM1M, CC2D2A, DEPDC5, KHDC4, FMNL1, KANK1, H1-6, MSS51, PPIB, FOXN2, CCDC200, BCLAF1, SNTB2, PEX10, SKAP2, BICDL1, TLNRD1, IL24, PSME4, KLHL27, RELA, PER1, EVA1C, EDEM1, SPG21, AVIL, GNA13, ATP11A, MMP25, NEMP1, CLCN7, ZNF296, FASTKD4, ANKRD42, VPS11, HSPA5, TULP4, ZNF598, AMZ2, JDP2, KIAA1958, TPRG1L, RMDN1, SLC25A28, INO80, DHCR7, PCM1, KLHL2, LPCAT1, OR52K2, TMEM33, CD300LB, ARL2BP, STK17B, SLC2A9, PRMT2IP, KDM2B, PMAIP1, PDK4, RIC1, TLR2, ATXN1, SUMO3, NCOA2, PRKCD, TFAM, JAK1, CYCS, BLTP3B, KDM6A, EGR3, IFI30, AURKAIP1, ZC3H6, USP48, TMEM185B, FDXR, NOL11, NAT10, ZNF274, CASK, CCNQ, PCP2, PLCB2, DELE1, RCOR1, PYGL, USP8, CTDP1, H6PD, PMVK, TUFM, ZFAND3, ISG20, TPM2, XPO1, PXDNL, BRCA2, HERC1, BTN3A2, ZNF41, RXRA, HSPA13, PEX26, POLB, USP9X, GALNT3, COPS7A, H4C3, CDC42EP2, UGGT1, HHEX, ZC3H15, INSIG1, AGAP6, OSBPL8, SMAD2, TP53INP2, AKIRIN2, FOS, VEZF1, GFOD2, STIL, MICAL2, SIGLEC1, ZC4H2, CAMK1D, ATF1, BRD1, SPAG9, CSNK1A1L, XRCC2, VPS33A, CLTC, ZNF804A, OPA3, ANKRD11, NBEAL1, ILF2, LCP1, GABPB2, OXSR1, PDE2A, ATG10, C1orf162, USF3, SLX4, IL1R2, RAB36, TAFA2, PAG1, RFT1, KLHDC2, MED28, VPS4B, ST8SIA4, AKT3, TMEM71, SYTL3, VASP, GNL3L, CTCF, ATP1B3, GAB1, MDM4, PWWP2B, IFT57, TMEM144, HNRNPU, TPP2, RFX3, RAB31, BNIP3L, IGF2R, MRPL52, ALOX5AP, GPATCH8, TCF7, IRF2BP2, CYB5R1, PDSS2, DENND5A, TRNT1, ATP6V1H, TTI2, RAB33B, C16orf95, ARHGDIA, AHCYL2, CCL3, SAMD4B, NABP1, IDI1, CKS2, GRK6, NLRP6, AP5Z1, TXLNB, ZNF70, FNIP1, SLC8A1, FRMD8, GLRX, ZNF7, EXOC7, PPP1R21, DDX17, USP36, MAPK8IP3, SATB1, CLCN3, IFT140, LYPLA2, STAT3, TUBA1A, CXCR4, FTL, PLEKHG2, RAB7A, VPS26A, G3BP2, USP16, SP100, MOB3B
